Paper: PMC11385646
Gene lists read by software from the paper's tables and supplementary files (Rummagene). Names were converted to human gene symbols, whatever the organism studied; row order is not kept.

Column: develop-151-202390-TableS5.xlsx-CO_vRG-Unnamed_0
Genes (76): ASCL1, ATF3, ATF4, ATF6, BACH2, BCL11A, CREB1, CUX1, E2F1, E2F4, EGR1, ELF1, ETV1, ETV5, FOS, FOSB, FOXO3, FOXP1, GLI3, HSF1, INSM1, IRF1, IRF2, JUN, JUNB, JUND, KLF15, KLF6, MAF, MAFB, MEF2A, MEF2C, MEIS1, MTF1, MYC, MYCN, NEUROD2, NR2C1, NR2C2, NR2F2, NR4A1, NR4A2, NRF1, PKNOX1, POU2F2, POU3F1, POU3F2, REL, RFX3, RORA, SMAD4, SOX4, SOX5, SOX9, SREBF1, TAF1, TBP, TCF4, TFAP2C, TFDP1, TFE3, THAP11, THRA, ZBTB18, ZEB1, ZFP82, ZNF250, ZNF260, ZNF324, ZNF331, ZNF350, ZNF418, ZNF554, ZNF667, ZNF680, ZNF770

Column: develop-151-202390-TableS5.xlsx-CO_IPC-Unnamed_0
Genes (74): ARID5B, ASCL1, ATF3, ATF4, BACH2, BCL11A, CREB1, CUX1, E2F1, E2F4, EGR1, ELF1, ELK4, ETV1, ETV5, FOS, FOXO3, FOXP1, GLI3, HSF1, INSM1, IRF1, IRF2, JUN, JUNB, JUND, KLF15, KLF6, MAF, MEF2A, MEF2C, MEIS1, MYC, MYCN, NEUROD1, NEUROD2, NHLH1, NR2C1, NR2C2, NR2F2, NR4A2, NRF1, PKNOX1, POU3F1, POU3F2, REL, RFX3, RORA, SMAD4, SOX4, SOX5, SOX9, SREBF1, TAF1, TCF4, TFAP2C, TFDP1, TFE3, THAP11, THRA, ZBTB18, ZEB1, ZFP82, ZNF214, ZNF250, ZNF260, ZNF324, ZNF331, ZNF350, ZNF418, ZNF554, ZNF667, ZNF680, ZNF770

Column: develop-151-202390-TableS5.xlsx-CO_oRG-Unnamed_0
Genes (73): ARID5B, ASCL1, ATF3, ATF4, ATF6, BACH2, BCL11A, CREB1, CUX1, E2F1, E2F4, EGR1, ELF1, ELK4, ETV1, ETV5, FOS, FOSB, FOXO3, FOXP1, GLI3, HSF1, INSM1, IRF1, IRF2, JUN, JUNB, JUND, KLF15, KLF6, MAF, MAFB, MEF2A, MEF2C, MEIS1, MYCN, NEUROD2, NR2C1, NR2C2, NR2F2, NR4A1, NR4A2, NRF1, POU2F2, POU3F1, POU3F2, REL, RFX3, SMAD4, SOX4, SOX5, SOX9, SREBF1, TAF1, TBP, TCF4, TFAP2C, TFDP1, TFE3, THAP11, THRA, ZBTB18, ZEB1, ZFP82, ZNF260, ZNF324, ZNF331, ZNF350, ZNF418, ZNF554, ZNF667, ZNF680, ZNF770

Column: develop-151-202390-TableS5.xlsx-Pol19_vRG-Unnamed_0
Genes (63): ARID5B, ASCL1, ATF3, ATF4, ATF6, BACH2, BCL11A, CLOCK, CREB1, CUX1, E2F4, EGR1, ELK4, ETV1, ETV5, FOS, FOSB, FOXO3, FOXP1, GLI3, HSF1, INSM1, JUN, JUNB, JUND, KLF6, MAF, MAFB, MEF2A, MEF2C, MTF1, MYCN, NEUROD2, NR2C1, NR2C2, NR2F2, NR4A2, PKNOX1, POU2F2, POU3F1, POU3F2, REL, RFX3, SMAD4, SOX4, SOX5, SOX9, TAF1, TBP, TCF4, TFAP2C, TFDP1, THRA, ZEB1, ZFP82, ZNF250, ZNF260, ZNF331, ZNF350, ZNF549, ZNF667, ZNF680, ZNF770

Column: develop-151-202390-TableS5.xlsx-Pol19_IPC-Unnamed_0
Genes (63): ARID5B, ASCL1, ATF3, ATF4, ATF6, BACH2, BCL11A, CLOCK, CREB1, CUX1, E2F4, EGR1, ELK4, ETV1, ETV5, FOS, FOXO3, FOXP1, GLI3, HSF1, INSM1, JUN, JUNB, JUND, KLF6, MAF, MAFB, MEF2A, MEF2C, MTF1, MYCN, NEUROD1, NEUROD2, NHLH1, NR2C1, NR2C2, NR2F2, NR4A2, PKNOX1, POU2F2, POU3F1, POU3F2, REL, RFX3, SMAD4, SOX4, SOX5, SOX9, TAF1, TCF4, TFAP2C, TFDP1, THRA, ZEB1, ZFP82, ZNF250, ZNF260, ZNF331, ZNF350, ZNF549, ZNF667, ZNF680, ZNF770

Column: develop-151-202390-TableS5.xlsx-Pol19_oRG-Unnamed_0
Genes (62): ARID5B, ASCL1, ATF3, ATF4, ATF6, BACH2, BCL11A, CLOCK, CREB1, CUX1, E2F4, EGR1, ELK4, ETV1, ETV5, FOS, FOSB, FOXO3, FOXP1, GLI3, HSF1, INSM1, JUN, JUNB, JUND, KLF6, MAF, MAFB, MEF2A, MEF2C, MTF1, MYCN, NEUROD2, NR2C1, NR2C2, NR2F2, NR4A2, PKNOX1, POU2F2, POU3F1, POU3F2, REL, RFX3, SMAD4, SOX4, SOX5, SOX9, TAF1, TBP, TCF4, TFAP2C, TFDP1, THRA, ZEB1, ZFP82, ZNF250, ZNF260, ZNF331, ZNF350, ZNF667, ZNF680, ZNF770

Column: develop-151-202390-TableS8.xlsx-TableS8-geneSymbol
Genes (350): AIRE, ALX1, AR, ARID3A, ARID5B, ARNT, ARNT2, ATF1, ATF3, ATF5, ATF6, BACH1, BARX2, BATF, BHLHE40, BHLHE41, BMAL1, BPTF, BRCA1, CBFB, CDX1, CEBPA, CEBPB, CEBPD, CEBPE, CEBPG, CEBPZ, CREB1, CREM, CTCF, CUX1, CXXC1, DBP, DDIT3, DLX2, DLX3, E2F1, E2F2, E2F3, E2F4, E2F5, E2F6, E2F7, E4F1, EBF1, EGR1, EGR2, EGR3, EGR4, EHF, ELF1, ELF2, ELF3, ELF5, ELK1, ELK3, ELK4, EOMES, EPAS1, ERG, ESR1, ESR2, ESRRA, ESRRB, ESRRG, ETS1, ETS2, ETV4, ETV5, ETV7, FEV, FLI1, FOS, FOSB, FOSL1, FOSL2, FOXA1, FOXA2, FOXA3, FOXC1, FOXC2, FOXD1, FOXD3, FOXF1, FOXF2, FOXI1, FOXJ2, FOXJ3, FOXM1, FOXO1, FOXO3, FOXO4, FOXP2, FOXP3, FOXQ1, FUBP1, GABPA, GATA1, GATA2, GATA5, GCM1, GFI1, GFI1B, GLI1, GLI2, GLI3, GLIS3, HAND1, HBP1, HES1, HESX1, HEY2, HIC1, HIF1A, HINFP, HIVEP1, HLF, HMGA2, HNF1A, HNF1B, HNF4A, HNF4G, HOXA1, HOXA10, HOXA13, HOXA5, HOXA9, HOXB1, HOXB6, HOXB7, HOXB8, HOXC6, HOXC8, HOXD10, HOXD13, HOXD4, HSF1, IKZF1, INSM1, IRF1, IRF2, IRF3, IRF4, IRF5, IRF7, IRF8, IRF9, JUN, JUNB, JUND, KLF1, KLF15, KLF3, KLF4, KLF6, KLF8, LHX2, LHX3, MAF, MAFA, MAFB, MAFK, MAX, MAZ, MBD2, MECOM, MECP2, MEF2A, MEF2C, MEF2D, MEIS1, MEIS2, MITF, MLXIPL, MTF1, MYBL2, MYC, MYCN, MYF6, MYOD1, MYOG, MZF1, NANOG, NEUROD1, NFAT5, NFATC1, NFATC2, NFATC3, NFE2, NFE2L2, NFIL3, NFKB1, NFYA, NFYB, NFYC, NHLH1, NKX2-1, NKX2-2, NKX2-8, NKX3-1, NKX3-2, NOBOX, NR1D1, NR1H2, NR1H4, NR1I2, NR1I3, NR2C1, NR2C2, NR2E3, NR2F1, NR2F2, NR2F6, NR3C1, NR4A1, NR4A2, NR4A3, NR5A1, NR5A2, NR6A1, NRF1, ONECUT1, ONECUT2, OTX2, OVOL1, PAX2, PAX5, PAX6, PBX3, PDX1, PGR, PITX2, PKNOX1, PLAG1, PLAGL1, POU1F1, POU2F1, POU2F2, POU3F1, POU3F2, POU4F2, POU5F1, POU6F1, PPARA, PPARD, PPARG, PRDM1, PTF1A, RARA, RARB, RARG, RBPJ, REL, RELA, RELB, REST, RFX1, RFX2, RFX3, RORA, RORC, RREB1, RUNX1, RUNX2, RUNX3, RXRA, RXRB, RXRG, SMAD1, SMAD2, SMAD3, SMAD4, SMARCC1, SOX15, SOX17, SOX18, SOX2, SOX4, SOX9, SP1, SP2, SP3, SP4, SPI1, SPIB, SREBF1, SREBF2, SRF, SRY, STAT1, STAT2, STAT3, STAT4, STAT5A, STAT5B, STAT6, TAL1, TBP, TBX3, TBX5, TBXT, TCF12, TCF3, TCF4, TCF7, TCF7L2, TEAD1, TEAD3, TEAD4, TEF, TFAP2A, TFAP2B, TFAP2C, TFAP2D, TFAP4, TFCP2, TFDP1, TFE3, TFEB, THRA, THRB, TLX1, TP53, TP63, TP73, TWIST1, USF1, USF2, VDR, VSX2, WT1, XBP1, YY1, ZBTB18, ZBTB33, ZBTB4, ZBTB6, ZBTB7A, ZBTB7B, ZFHX3, ZFX, ZIC1, ZIC3, ZNF143, ZNF148, ZNF219, ZNF333, ZNF350, ZNF384, ZNF423
